Paper: PMC11621805
Source: Rummagene, which extracts columns of genes from supplementary tables. Genes are given as human symbols even where the study used another organism, and not in the table's order.

Column: 41467_2024_54941_MOESM6_ESM.xlsx-Figure_5-Figure_5f
Genes (12): FLVCR2, SFXN1, MPG, ATM, GCA, FBN2, TGM2, QPCT, GCG, AGA, ITGA2B, GGT1
